Paper: PMC7131892 (part 57 of 222)
Gene lists read by software from the paper's tables and supplementary files (Rummagene). Names were converted to human gene symbols, whatever the organism studied; row order is not kept.

Column: NIHMS1554664-supplement-Sup_DataSet_5.xlsx-GO_MS-Unnamed_50
Caption: top of the list by performing an incremental enrichment analysis (Methods, see Supplementary Data 4–**5**)  Supplementary Data 5 Gene ontologies of brain disorder risk genes based on cMAGMA
Genes (114): ACTN1, ACTR2, ACTR3, ADRA2A, AKT1, ARAP3, ASPM, BICD1, BLK, CAMK2A, CAMSAP3, CAPZB, CASP9, CBFA2T3, CCNB1, CCNB1IP1, CDK9, CELF3, CENPA, CHMP7, CHRNB2, CHRNE, CORO1C, CPN1, CRH, CYCS, CYP4A22, DAB1, DENND1A, DLL1, DNM2, DOCK1, EN2, ENG, ERBB4, ESPN, ESR1, FGF21, FKBP1A, FOXA2, FOXP1, FXYD4, GATA3, GFAP, GJA1, GNA13, GOLGA3, HAUS8, HAX1, HDAC1, HDAC3, HNRNPC, ITLN1, KCNQ4, KDM5B, KIF16B, KIF3C, KIT, LRRN4, LYRM1, MAGEL2, MAP3K5, MAP3K7, MAPK3, MICAL1, MKNK1, MRPS5, NDFIP1, NEDD9, NFE2L1, NOM1, NPY1R, NR3C1, NRG1, NUDCD2, OR5P3, PALD1, PCDHGA4, PDE1A, PDE5A, PLD1, PPARG, PSMA5, PTGDS, PTGES2, PTPN23, PYCARD, RAD51C, RECK, RFX4, RNF185, RNPEPL1, RPA3, RPL3, RXFP2, SERPINF1, SLC6A5, SLIT2, SNX9, SPX, SREBF1, STAT1, TAF8, TEC, TGFB1, TH, THBS1, TNFRSF11A, TNFRSF6B, TOMM7, TOX3, TRIP12, UACA, YTHDF2

Column: NIHMS1554664-supplement-Sup_DataSet_5.xlsx-GO_MS-Unnamed_51
Caption: top of the list by performing an incremental enrichment analysis (Methods, see Supplementary Data 4–**5**)  Supplementary Data 5 Gene ontologies of brain disorder risk genes based on cMAGMA
Genes (110): ABAT, ACTN4, AGRP, AMHR2, APCS, ARAP3, ARL2BP, ARRB1, ASIC2, ATP6V1G3, BCHE, BIRC5, BLK, BMP4, BMPR1A, CASQ1, CD2, CD27, CDK4, CGA, CNOT7, CNTFR, COMMD7, CTSH, CYP17A1, CYP2C18, DRD3, DTL, EFR3A, ETS1, F2, FAP, GEMIN2, GFRA1, GPR62, GRIK5, GTF2B, HAND1, HSPA6, HTR1B, ID1, IGFBP5, INO80B, ITGA6, ITGB1BP1, JPH3, KLHL20, KPTN, LAMTOR1, LIMS2, LOX, MAP3K13, MAPRE3, MAZ, MED31, MMEL1, MOK, MRPS28, MYBL2, MYO1D, NCBP1, NCOA1, NOS3, NPHS1, NPY5R, NR5A2, NRG2, NSFL1C, OR5P2, PCDH8, PIK3CG, PKD2, PLA2G12B, PLK3, PLLP, PLPP1, PPP1R9B, PPP3CB, PRKAA1, PRKCG, PRMT2, PSMA8, PTK2B, RAB7A, RAPSN, RBM24, RELA, RIMS1, SEMA7A, SFRP2, SMAD3, SNCA, SPTBN1, SREBF1, TBX6, TCP1, TNRC6B, TOMM20L, TRAF3, TRIM16, TUBA3E, TUBG1, TYRO3, UVRAG, VAMP1, VPS4A, WNT4, XAB2, ZC3H12A, ZNHIT1

Column: NIHMS1554664-supplement-Sup_DataSet_5.xlsx-GO_MS-Unnamed_52
Caption: top of the list by performing an incremental enrichment analysis (Methods, see Supplementary Data 4–**5**)  Supplementary Data 5 Gene ontologies of brain disorder risk genes based on cMAGMA
Genes (109): AADAC, ACER2, ACVR1B, ADAM15, ALOX12, AP3B1, AQP5, AURKC, BCL2A1, CALM2, CALR, CAV1, CCL7, CDC25B, CDK4, CENPF, CHRND, COL9A3, COX4I2, CR2, CSK, CTH, CTNNAL1, DNAJC10, DNLZ, DNMT3B, DPYSL3, EDEM1, EZR, FGFR1, FLII, GAD2, GALR3, GH2, GHRHR, HCLS1, HEY2, HSPA9, IL2RA, ILK, INSM1, INTS14, ITCH, JAK1, KAT2A, KCNIP2, KCTD8, LEO1, LYN, LYPD3, MAP2K5, MARK2, MPP2, MRRF, MTMR4, MYO15A, NIPBL, NME2, NOL3, NPHP4, NR3C1, NRG1, NSF, NTRK3, OR5D18, OTULIN, PALS1, PBLD, PDPR, PI4K2A, PIK3CA, PINK1, PRKAA1, PRRT2, PSME4, PSMG3, PTGES, PTK2B, RAB21, RASGRP3, RBP4, RBSN, RHBDD1, RIT2, RTF1, RUNX2, S100A1, SCLT1, SDC1, SGCB, SLC24A2, SLC27A2, SMYD1, SOX9, SPTBN4, SRPK1, STK17B, STK3, SYN3, TDO2, TFEC, THRA, TIGAR, TOP1, UBE2Q1, UBTF, WDR47, YWHAZ, ZC3H14

Column: NIHMS1554664-supplement-Sup_DataSet_5.xlsx-GO_MS-Unnamed_53
Caption: top of the list by performing an incremental enrichment analysis (Methods, see Supplementary Data 4–**5**)  Supplementary Data 5 Gene ontologies of brain disorder risk genes based on cMAGMA
Genes (106): ABITRAM, ADD2, ADORA1, AIP, APEX1, APOBEC3D, ARB2A, ARHGDIA, AXL, CAB39, CAMK2D, CARD14, CCNT2, CDC5L, CDH23, CEACAM8, CEP162, CHD5, CITED2, CNN3, CPO, CSH1, CX3CR1, DNAJB8, DUSP3, EDNRB, EGF, EGFR, ERRFI1, ETS1, FGD5, FGF19, FOXP1, FOXP2, FUS, GCK, GLIS2, GLRB, GPATCH2, GTF2F1, GUCY1A2, HELLS, HOXA5, HOXA9, HSP90AA1, IAPP, IKBKB, IL6, INPP5K, KCNJ5, KIF3B, KRT84, LARS1, MED30, MRPL49, MTMR4, MTMR9, MYH7, NABP2, NCKAP1L, NCOA2, NOAZFP, NPTN, NRIP1, NUDT21, OR9Q1, PAX8, PCBD1, PDX1, PEX26, PIP5K1C, PITX2, PLCG1, PLEC, PRKAA1, PTGES3, PTH, PUM1, PVR, RAD51C, RAP1A, RCVRN, RHOT2, RPL27, SHISA6, SIRT2, SKIC8, SMARCD3, STAT1, STX7, TBC1D2, TGFB2, TIMM8B, TNFAIP3, TNFRSF14, TNNI1, TNP2, TP63, UBE2K, UBXN1, VAMP1, VPS37A, WNT4, ZFAND2B, ZFP36L1, ZW10

Column: NIHMS1554664-supplement-Sup_DataSet_5.xlsx-GO_MS-Unnamed_54
Caption: top of the list by performing an incremental enrichment analysis (Methods, see Supplementary Data 4–**5**)  Supplementary Data 5 Gene ontologies of brain disorder risk genes based on cMAGMA
Genes (106): ACSS3, ACTB, ADCYAP1, AHI1, AKAP7, ANK2, APP, ARPC2, B4GALNT1, BCHE, BCS1L, BRD4, CACNA1A, CCL7, CD79A, CDK9, CEBPZ, CEP126, CHMP4B, COL1A1, CRABP2, CRYAB, CRYZ, CX3CR1, CXCL16, CYP2S1, CYP2U1, DGKI, DLG4, E2F1, EDN1, EIF2AK4, EZH2, EZR, FERMT2, FLRT3, FSTL3, GJA1, GJB2, GPR26, GTF2A2, GTF2H1, HAVCR2, HDAC1, HELLS, HEY1, HNRNPH3, IFT20, INHBE, IRS2, ITLN1, JAK2, KCNJ8, KCNK5, KCTD21, LHCGR, LOXL2, MAP3K4, MAPK8IP1, MEF2C, MMP3, MRPL22, MRPL39, MSH2, MT3, MYH3, MYL3, NCAPH, NLGN1, NOP53, NRN1, NSD1, NTRK1, NTRK3, OR9Q2, PAM16, PIM1, PINK1, PLEK, PLS1, PMAIP1, POLR2G, PPP2R5C, PREX1, PSMD4, PTPRK, RAB11FIP2, RAB21, RIPK1, RNF138, RUVBL2, SH3GLB1, SIX1, SLC13A5, SLC26A3, SLC36A2, SLC8A2, SMARCD2, SORT1, SYNJ1, SYVN1, TBX20, TIAM1, TMEM259, TRAT1, VASP

Column: NIHMS1554664-supplement-Sup_DataSet_5.xlsx-GO_MS-Unnamed_55
Caption: top of the list by performing an incremental enrichment analysis (Methods, see Supplementary Data 4–**5**)  Supplementary Data 5 Gene ontologies of brain disorder risk genes based on cMAGMA
Genes (106): ACVR1, ADAMTS12, ADCYAP1, AKT1, AP4E1, AQP7, ARHGAP40, ATF2, BACH1, CABIN1, CACNA1C, CAMSAP2, CASQ2, CAV2, CCL8, CCNB1, CCR2, CDC37, CEP192, CHRNA1, CLASP1, CPLX3, CYP7A1, DGKB, DLG1, DNAJB13, DNM1L, DPYSL2, FDX1, FGD3, FLRT1, FOXH1, FOXJ1, FRS2, FSCN2, GFRA4, GOLGA4, GPR78, GSK3B, GSPT1, HNRNPM, HOOK1, HSP90AB1, IL10, IMPACT, INPP4B, ITCH, JUNB, KCNH1, KCNJ2, KCNK2, KEAP1, KRAS, LDLR, LMAN1, LTA4H, MAP3K5, MAPK10, MAST2, MCL1, MEOX2, NCOR2, NECTIN1, NR4A2, NRG1, OBSL1, ODF2, OR5W2, OXA1L, PADI2, PARK7, PEX19, PIP5K1C, PITPNM1, PKD2, POLR2D, POU2AF1, POU2F1, PPP3CB, PRKCB, PSMB4, PTK2B, RANBP1, RB1, RNF2, S100B, SACM1L, SCYL1, SHH, SIRT3, SMO, SMURF2, SNF8, SOX17, SPTA1, SUPT6H, SYT9, TBX15, TESK2, THBS1, THEM4, TNFRSF11A, UBE2V2, UBQLN1, ZC3H12A, ZC3H12D

Column: NIHMS1554664-supplement-Sup_DataSet_5.xlsx-GO_MS-Unnamed_56
Caption: top of the list by performing an incremental enrichment analysis (Methods, see Supplementary Data 4–**5**)  Supplementary Data 5 Gene ontologies of brain disorder risk genes based on cMAGMA
Genes (103): ABCA1, ABL2, ADCY3, ADCY8, AHR, APOE, AQP3, ARID1A, AURKA, BRSK1, CACNA1A, CASP3, CAV1, CBS, CCL1, CCN3, CDC37L1, CDK5RAP2, CEBPA, CHMP2B, CHN1, CIT, COX6B2, CPB1, CRKL, CRYAB, CSNK2A2, CYP4F11, DUSP1, EAF1, EGFR, EIF2AK1, EIF3E, EPB42, EPHX2, ETS1, FGFRL1, FN1, GNRH1, GPER1, GTF2H1, HACD3, HAX1, HOOK2, HOXB13, HOXD11, HSPD1, IL13, ILK, INTS7, INVS, KPTN, LIN7A, LRP2, LYN, MAP3K10, MEX3D, MRPL17, MYF6, MYH2, MYOG, NRG2, OMG, OR14I1, PDZD7, PLA2G4A, POLR2E, PPM1F, PRR5, PRRX1, PSEN1, PTPMT1, PTPN23, RAB11A, RAB3IP, RNF207, RNF8, RXFP1, SEMA5B, SIRT1, SLC12A4, SLC27A2, SLC40A1, SLIT2, SMAD3, SMARCB1, SMG5, SNX25, SRSF10, SYT12, TEC, TGFBRAP1, TIMM21, TMEM131L, TP53INP2, TPM1, TRIM65, TRPM2, TWNK, UBR1, VANGL2, VPS11, XPC

Column: NIHMS1554664-supplement-Sup_DataSet_5.xlsx-GO_MS-Unnamed_57
Caption: top of the list by performing an incremental enrichment analysis (Methods, see Supplementary Data 4–**5**)  Supplementary Data 5 Gene ontologies of brain disorder risk genes based on cMAGMA
Genes (104): ABR, ACTB, AMN, ARHGEF10, ART1, BLK, CAPN10, CBX8, CCNA2, CCND1, CD80, CHCHD4, CLN3, CRH, CTNNB1, CTTN, CXCL8, CYP3A4, CYP4F22, DOC2A, DOCK5, DSTN, DVL1, DYRK3, EAF2, EGR2, ESPN, ETFA, EXOC2, GATA3, GCC2, GNAQ, GTF2H3, HAUS2, HMGCL, HOXD13, HSF1, IGF1R, IGF2, INTS3, ITGAM, ITGB3, KCNA1, KCNS1, KDM3A, KEAP1, LILRB2, LYN, MAPK1, MAPK13, MAPKBP1, MEF2D, MESP1, MMP21, MRPL10, MYF5, MYO3A, MYOCD, NKX3-1, NLK, NQO2, OR5K4, P2RX3, PALB2, PDE1B, PLS1, PPARGC1A, PPP3CC, PPP4C, PRIMA1, PTPN5, RAB4A, RAC2, RALB, RBM15, RNF13, RPS16, RPS6KA2, RPS6KB1, SEMA4D, SF3A1, SLC10A4, SNCA, SNX9, SOX10, SP3, SPTBN4, SQSTM1, STC1, TAB1, TBC1D10A, TCF7, TEK, TIGAR, TNP1, TPX2, TRAF3, TRAF4, TUBA1A, UBQLN1, UBQLN4, UNC5B, VPS28, ZFP36

Column: NIHMS1554664-supplement-Sup_DataSet_5.xlsx-GO_MS-Unnamed_58
Caption: top of the list by performing an incremental enrichment analysis (Methods, see Supplementary Data 4–**5**)  Supplementary Data 5 Gene ontologies of brain disorder risk genes based on cMAGMA
Genes (101): ABHD2, ADAM15, ADM, AJUBA, AKT1, AURKA, AURKC, AVPR1A, AXL, BCL2L1, BMPR1A, BST2, C1QL1, CAND1, CCR2, CDH8, CHMP2B, CISD2, CNOT4, CYP19A1, CYP1A1, CYP3A7, CYP7B1, DAB2, DDX17, DLG1, DLL4, EBF3, EFHC1, EGFR, FAAH, FOLR1, GABRR2, GRHL2, GRIN2B, GRIN2C, GTF2H3, HEYL, HILPDA, HPX, KCNJ2, KIF20A, KIF9, KRT8, MACF1, MAP2K7, MEF2C, MICALL1, MME, MMP16, MPC2, MRPL55, MTDH, MTIF2, MTMR3, MYB, NEDD1, NFE2L2, NR0B2, NTRK1, OR8A1, PAK1, PATZ1, PDCD4, PDE1B, PFN1, PKN1, POLR2K, PPARGC1A, PPM1H, PSMC2, PTGIR, PTK2B, RBPJ, RBPMS2, RPS19, SCYL2, SH3PXD2B, SHMT1, SLC10A6, SLC12A5, SNRPD3, SPG7, SPPL2A, SQSTM1, STAT3, STAT5A, STOML2, TAL1, TBC1D5, TMEM109, TNNI1, TOR1AIP2, TP73, TRAPPC10, TRIP13, TUBA1C, USF1, ZBTB17, ZC3H8, ZFP36L1

Column: NIHMS1554664-supplement-Sup_DataSet_5.xlsx-GO_MS-Unnamed_59
Caption: top of the list by performing an incremental enrichment analysis (Methods, see Supplementary Data 4–**5**)  Supplementary Data 5 Gene ontologies of brain disorder risk genes based on cMAGMA
Genes (103): ADAMTS3, APOB, ASF1A, BRSK1, CALCA, CALM3, CBL, CDKN1B, CENPB, CHMP4C, CHMP5, CPNE5, CSNK1D, CTNNB1, CTTN, CX3CR1, CYP11B1, CYP11B2, DAZAP1, DLG4, DMC1, DNM2, DOCK1, DUSP16, DYNLL1, ECT2, ELOVL3, ERLIN2, ESS2, FABP4, FLOT2, FLT3, FOXB1, GRIN2B, GRM6, IAPP, IFT74, IL18, ILDR1, IMPA2, INS, ITPK1, ITPR2, KAT2A, KCNA6, KCNC1, KCNK15, KMT2A, KRAS, KRT19, LHFPL5, LLGL1, LRP2, LTBP4, MEGF10, MICU2, MIGA2, MMS19, MRPS18C, MYC, NDUFAF4, NFKBIE, NOP56, NPPA, NPY5R, OR5AC2, P2RX1, PET100, PIK3R1, POLR2D, POR, PPP2R1A, PPP3CA, PSEN1, PTH, PTH1R, RELA, REXO2, ROBO1, RPL32, SATB2, SCNN1G, SHANK2, SLC1A2, SLN, SMARCD2, SMPDL3B, SPTBN4, SSRP1, SUPV3L1, TARBP2, TCF20, TFAP2E, TGFB1, TH, TMEM79, TOP2B, TRIM21, UBXN1, VDR, VIL1, VPS36, YTHDF3

Column: NIHMS1554664-supplement-Sup_DataSet_5.xlsx-GO_MS-Unnamed_60
Caption: top of the list by performing an incremental enrichment analysis (Methods, see Supplementary Data 4–**5**)  Supplementary Data 5 Gene ontologies of brain disorder risk genes based on cMAGMA
Genes (100): ABAT, ADIPOR1, ADORA1, AKT1, ANGPTL3, APOBEC3A, AQP2, ASXL1, BIN1, CACNG7, CALR3, CCL13, CCNK, CD244, CEP131, COA6, CPEB4, CRHBP, CRIM1, CYGB, DSTYK, E2F3, EGFR, EIF2B1, EPHX2, ERCC3, FEV, FMOD, FOSL1, GABRA2, GFM2, GNAI2, GRK4, HELLS, HIP1, HNRNPU, HSP90AA1, IQGAP1, KCNK17, KCNMB1, KIF16B, KRAS, KRT15, MAP3K11, MAPRE1, MCAM, MEN1, MMP14, MMP19, MRPL28, MYH2, MYL3, MYO1C, MYO9B, NANOS3, NHP2, NLRC5, NLRP11, NPNT, NR5A2, NRP2, OR14A16, PALB2, PCIF1, PCNP, PHKG2, PIK3CD, PINK1, PITPNM1, PLEKHF1, POU2AF1, POU4F2, PPP1R12B, PPP2R1A, PRKACA, PSMD6, PTGER1, QTRT2, RAB10, RAP1GAP2, RBFOX2, RNF8, RNGTT, RTCB, SHC1, SIN3B, SLC11A2, SLC26A7, SLC26A9, SLC6A4, SOX6, SST, TBX20, TFIP11, THBS1, ULBP2, WFS1, WNT11, WNT2B, ZFPM2

Column: NIHMS1554664-supplement-Sup_DataSet_5.xlsx-GO_MS-Unnamed_61
Caption: top of the list by performing an incremental enrichment analysis (Methods, see Supplementary Data 4–**5**)  Supplementary Data 5 Gene ontologies of brain disorder risk genes based on cMAGMA
Genes (99): ACSL1, ACSL3, ADAMTS4, ADCY9, ADCYAP1, AFF4, APC2, AUH, BIK, BIRC5, BMP10, BRSK2, CAMSAP3, CAV2, CCNT1, CD28, CDC25B, CDO1, CEACAM16, CENPL, CHMP4B, CRH, CYLD, CYP1A1, CYP4A22, EGFR, ELOC, EYA4, FBXW7, FLNC, FOXC2, GCNT2, GHRL, GMNN, GNAL, GRHL2, GRIN2C, GSK3B, GYS2, HEY1, HK2, HOOK3, HSD11B2, IGFBP3, IRAK2, IRAK3, KAT5, KIF13A, KLF7, KRT9, LIG4, LY9, MED23, MEIS2, MEPCE, MERTK, METAP2, MMP2, MRPL1, MRTFB, MYB, MYCN, MYF6, NANOS2, NDUFS5, NFASC, NLRP3, OR8B8, P4HA1, PCK1, PCSK2, PLK4, POSTN, PRKAA2, PRMT5, PTPRD, RPL18A, SCAMP1, SGCA, SLC2A4, SLC5A12, SNU13, STARD13, SUN2, SYN3, SYNPR, TANC1, TH, TMED2, TMEM163, TMEM175, TP73, TRPV5, ULBP3, UMOD, UVSSA, VCP, VDR, WASF3

Column: NIHMS1554664-supplement-Sup_DataSet_5.xlsx-GO_MS-Unnamed_62
Caption: top of the list by performing an incremental enrichment analysis (Methods, see Supplementary Data 4–**5**)  Supplementary Data 5 Gene ontologies of brain disorder risk genes based on cMAGMA
Genes (98): ABHD6, ADCY1, ADCY3, AJUBA, APOB, AQP1, ARRB2, ATP1A1, BCCIP, BHLHE40, CAND1, CANX, CASP3, CBX3, CDK5R1, CHRNB3, CIT, CTTN, CYP2E1, CYP8B1, DGKZ, DNM2, EIF4E, EPS15, ERBB4, ERCC3, ESRRB, FGF19, FIG4, FYCO1, GJA1, GRAP, HAND1, IL17F, IL1B, JUN, KCNC1, KL, KRT20, MAP3K20, MIEN1, MOV10L1, MRPL13, MRTFA, MT3, MYF5, MYH10, MYO5C, MYOCD, MYSM1, NANOS1, NCKAP1L, NDUFS7, NEFH, NOS3, NPHP1, NPPA, NPR1, NUDC, OGFOD1, OR11L1, PDCD6IP, PDGFB, PIP5K1C, POLR2F, POLR2K, PPARD, PPARGC1A, PRELID1, PSMC3, PTGIS, RAD51AP1, REL, RPRD1B, RUVBL1, SLC7A11, SMG9, SMURF2, SORL1, STC1, SYBU, TBP, TBX3, TCF21, TCF7L2, TEX101, TNP2, TXNDC9, UBR4, USP33, USP40, VAPA, VAV3, WASHC5, WNT7A, YY1, ZFP36L1, ZFYVE27

Column: NIHMS1554664-supplement-Sup_DataSet_5.xlsx-GO_MS-Unnamed_63
Caption: top of the list by performing an incremental enrichment analysis (Methods, see Supplementary Data 4–**5**)  Supplementary Data 5 Gene ontologies of brain disorder risk genes based on cMAGMA
Genes (98): ABL2, ACOXL, ACTR2, ADAMTS9, ADD1, ADORA1, ADORA2B, AGAP2, AJUBA, AKAP9, ALKBH1, AOC3, APBB1IP, ATP1B2, BCL2L11, CALR, CCR6, CENPK, CHCHD1, CHCHD7, CHMP5, CHRNA6, CHRNB2, CPLX3, CRYAB, CYB5A, CYP2R1, DCHS1, DDHD2, DDX17, DTX3L, DUSP22, EDN2, EPCAM, EPHA7, FEM1A, FGF18, FOSB, FRMD5, GIP, GLI1, GLUD1, GPER1, GPLD1, GRIK2, GRIN1, GRIN3B, HAUS4, HAUS6, HCLS1, HMX2, HSP90AA1, IWS1, JAK1, KLB, LCK, MAP3K5, MAPK14, MYH9, MYO5C, NCKAP1L, NCOA1, NEK10, NFATC4, NPEPPS, NRL, ONECUT2, OR5B17, PAPPA, PPP1R16B, PREX1, PRIMPOL, PRKAR1A, PSMC5, PSMD1, PTPRN2, RAD51C, RHBG, RNF26, SENP6, SLC2A1, SPTBN5, STK24, STRC, SUB1, SWAP70, TAF5, TENM4, THRSP, TIAM1, TMEM65, TP63, TRPM7, TUT4, ZC3H12A, ZC3HAV1, ZFPM1, ZNF451

Column: NIHMS1554664-supplement-Sup_DataSet_5.xlsx-GO_MS-Unnamed_64
Caption: top of the list by performing an incremental enrichment analysis (Methods, see Supplementary Data 4–**5**)  Supplementary Data 5 Gene ontologies of brain disorder risk genes based on cMAGMA
Genes (93): ABCA1, ACSL1, ACTN4, ADNP, AGRP, AOC2, ARHGAP24, ATAD1, ATP5MC3, BCAN, C7, CASP7, CCNL1, CEP78, CPA3, CYP4F2, DGKE, DNM1L, DUSP22, DYSF, ELK3, FRS2, FZD2, GAS2L1, GNA12, GNAS, GNAZ, GREM1, HAVCR2, HJURP, HOXB3, HSPA8, HSPB1, ITGA8, KCNA5, KDM5A, KLHL42, KPNB1, KRT2, LAMTOR3, LOXHD1, LPIN2, MACROH2A1, MRPL52, MSX2, MTMR2, MYO3A, NEK2, NETO1, NPTN, NRG1, OLFM4, OPRD1, OR5H2, PAK1, PLA2G4B, PLA2G5, PMAIP1, PPP2CA, PREX1, PSMD2, PTPRC, RAP1B, RNF168, RNF8, RRN3, RUVBL2, SCARB2, SDC4, SIGLEC10, SIX4, SNX33, SPRY2, SPTA1, SRF, TAF1B, TCF7L2, TEKT2, THRB, TLR3, TMEM259, TNFRSF6B, TRIAP1, TSPYL5, TUT1, TWF2, UCN, USP6, UTS2R, YTHDF2, ZC3H12A, ZMAT5, ZMYND8

Column: NIHMS1554664-supplement-Sup_DataSet_5.xlsx-GO_MS-Unnamed_65
Caption: top of the list by performing an incremental enrichment analysis (Methods, see Supplementary Data 4–**5**)  Supplementary Data 5 Gene ontologies of brain disorder risk genes based on cMAGMA
Genes (94): ACSBG2, AGPAT5, AKT1, APP, ARPC1B, ATP6V0A2, ATP6V0D1, AURKA, BAZ2B, BCL9, BRAF, BTRC, CD81, CEBPA, CENPA, CENPF, CEP192, CHMP6, CHP1, CHRNA10, CNOT7, CNTN6, CYP4Z1, DLGAP3, DPYSL2, DRD2, EGLN1, EPB42, ERMN, FAP, GATM, GMEB2, GNRH1, GPR17, GPR18, GRM6, HIF1A, HOXB1, IL12RB2, IL18, INTS4, KCNC3, KIF9, KIRREL1, LCK, LPO, LSM5, MAP1A, MESP1, METAP1, MFAP4, MRPL57, NCBP1, NCOR2, NOG, NR3C1, NRG2, OR5B21, P2RX3, PAAF1, PIKFYVE, PIP4P2, PLA2G5, PPP1R13B, PRKAR1A, PSMC3, PTGS2, RAC1, RAE1, RASGEF1B, RBFOX2, RETNLB, SCLT1, SDC4, SERPINF1, SHC1, SHH, SKP1, SLC16A14, SLC29A1, SNX5, SPIDR, SRPK1, TBX2, TOP2A, TSHR, TUBB8B, UBFD1, UNC13A, VDR, VPS33A, WDR41, WNT11, ZC3H12A

Column: NIHMS1554664-supplement-Sup_DataSet_5.xlsx-GO_MS-Unnamed_66
Caption: top of the list by performing an incremental enrichment analysis (Methods, see Supplementary Data 4–**5**)  Supplementary Data 5 Gene ontologies of brain disorder risk genes based on cMAGMA
Genes (95): ACY3, ADRA1B, AKAP9, APOE, ARID5A, ARPC2, ATRN, BIRC2, BMP7, CDC7, CHD4, CHRNB2, CLCNKB, CLDN16, CNGA4, CPAP, CPPED1, CRHBP, CYP2E1, CYP2S1, CYP4F12, DBNL, DCTN5, DEK, DENND5B, DNAJC6, EDEM2, EHD4, EML2, ERAP2, EXOSC3, FABP1, FGF18, FOLR2, FRS3, GALR1, GIGYF2, GJA1, GRAP, GRTP1, GSK3B, GTF2E1, HDAC1, HMGCR, HOOK2, IGSF21, IL10, IL12B, IRS2, JAK1, KIF14, KIF16B, LIMD1, LPIN2, MAP1S, MFHAS1, MLH1, MRPL11, MRPS33, MTERF3, NCAPG, NR2C1, NT5E, OR5D16, PCLAF, PFKM, PHETA2, PHF5A, PHKG1, POLR2G, PRRT2, PTGES3, PYDC2, RARA, RILPL1, SIRT4, SMAD5, SPEF1, SVIP, TAF1B, TBC1D24, TBX1, THBS3, THOP1, TMED2, TNFSF9, TNS1, TRIM44, TRIM6, TRPM4, TUBB6, UBE2V2, UCN, VPS53, ZFAND2A

Column: NIHMS1554664-supplement-Sup_DataSet_5.xlsx-GO_MS-Unnamed_67
Caption: top of the list by performing an incremental enrichment analysis (Methods, see Supplementary Data 4–**5**)  Supplementary Data 5 Gene ontologies of brain disorder risk genes based on cMAGMA
Genes (94): ACVR2B, ADRA1B, AGBL2, AKAP13, ALS2CL, ANAPC15, ANGPT1, ATP1A4, CAMSAP1, CASP9, CBL, CCNA2, CDIP1, CDK5, CEACAM1, CEP170B, CHD5, CHRNB4, CLCNKA, CLDN5, CPEB3, CPM, CREBL2, CST3, CX3CR1, CYB5D2, CYCS, CYLD, CYP4X1, DDR2, EGFR, EYA1, FGF3, FGFBP1, GGT7, GJA1, GJB2, GPR65, GRK2, GRM2, HAUS1, HIP1R, HOXA7, HRH2, HSD17B2, IGF2, IL4R, ILK, IRAK3, KIF3B, MAST3, MLLT3, MRPS22, MYC, MYO1G, NDRG1, NPC1, NRG1, NSFL1C, NT5C1A, OR5L2, PFKFB3, PGM5, PIM1, PIWIL1, PLN, PPARG, PPP2R2B, PRMT5, PTH1R, RAC2, RAD23A, RBBP8, RFX4, RPRD2, S1PR1, SERPING1, SFPQ, SLC30A3, SLC6A20, SLC9A1, SRC, TBX2, TBX5, TP53I13, TRIM71, TRPM4, TUBAL3, VASP, VGF, VPS4B, WNT5A, XRCC2, ZFPM2

Column: NIHMS1554664-supplement-Sup_DataSet_5.xlsx-GO_MS-Unnamed_68
Caption: top of the list by performing an incremental enrichment analysis (Methods, see Supplementary Data 4–**5**)  Supplementary Data 5 Gene ontologies of brain disorder risk genes based on cMAGMA
Genes (93): ABI1, ADAMTS15, ADD1, AKIP1, AKR1C3, ANAPC5, AQP11, ARID1A, ARRB1, AXL, BMP4, CCKAR, CDKN1B, CDO1, COA4, CPEB1, CRH, CYP2J2, CYP4F3, CYP7A1, DDB1, DENND1A, DGKI, DNAJB9, EGF, EIF2B4, EPB41L5, FGG, FXYD7, GAD2, GAPDH, GFAP, GRM5, GSTP1, HAND1, HEG1, HK1, HSF4, ICE1, ID1, IKBKB, IQGAP1, IVNS1ABP, JUP, KCNH3, KCNMB1, KLHL22, MAP3K5, MAPRE1, MCU, MKNK2, MRAP, MRPL48, MTPAP, MUL1, MYH8, NCOA6, NDEL1, NDUFB2, OGG1, OR5K3, PAXBP1, PCNT, PDCD4, PKDCC, PLK3, PLPPR5, PNOC, POLR2L, PPP1R13L, PPT1, PRDX3, PRKAA1, PSMD13, RASGRP4, ROBO2, SALL1, SELPLG, SENP1, SLC51A, SNW1, SNX27, SOX9, SPAG6, SPG21, STXBP5, SYNM, TEX14, THADA, THBS1, TIAM1, TRPV1, TSHZ3

Column: NIHMS1554664-supplement-Sup_DataSet_5.xlsx-GO_MS-Unnamed_69
Caption: top of the list by performing an incremental enrichment analysis (Methods, see Supplementary Data 4–**5**)  Supplementary Data 5 Gene ontologies of brain disorder risk genes based on cMAGMA
Genes (94): AANAT, ACLY, ACTG1, ACVR1, ADORA2B, AGMO, AKAP9, ALAD, ANXA11, ARL2BP, ATP1A1, ATP2A2, AURKAIP1, BAG2, CENPF, CHMP4A, CORO1C, CPN1, CYP4F11, DLL4, DNAAF4, DNAL4, DNM2, ENHO, FASLG, FEN1, FGF5, FKBP6, FZD2, GCG, GHRL, GNAS, GREB1L, GRK7, GRM2, IL3, IL6R, INTS1, ISLR2, IST1, KCNC3, KCNMB4, MAEA, MAP2K5, MAPK1, MAPRE3, MCOLN1, MMP10, MUL1, MYH10, NR3C1, NR5A2, NRCAM, NRG2, NTRK1, OR4E2, OTULIN, PHOSPHO1, PINK1, PLIN3, PLPPR4, POU3F3, PPP1R14A, PSMD12, PYDC1, RAB11FIP3, RASGRP1, RDX, RGS14, RPL28, RYR1, SACK1D, SEMA7A, SETD2, SFRP1, SGSM2, SH2D4A, SHC3, SHMT2, SMCR8, SNAPIN, SOX9, SPPL3, SRC, SRSF5, STH, SYTL3, TENT4A, TERF2IP, TMEM67, UGT2B28, WBP2, ZBTB1, ZNF639

Column: NIHMS1554664-supplement-Sup_DataSet_5.xlsx-GO_MS-Unnamed_70
Caption: top of the list by performing an incremental enrichment analysis (Methods, see Supplementary Data 4–**5**)  Supplementary Data 5 Gene ontologies of brain disorder risk genes based on cMAGMA
Genes (90): ACTR2, ADTRP, AKAP13, ANPEP, BAAT, BCAS3, CAMK1, CDK1, CEP57, CMA1, CNTNAP2, CPNE3, CRK, CSF2, CTCF, CYP1B1, CYP26C1, CYP3A4, CYP4F22, DRD3, EPB41L2, ESR1, FGF2, FNDC4, FOXP1, GADD45GIP1, GIP, GNAT1, GPER1, GREM1, GRIA2, GRK3, H3-3B, HOXA9, IK, IL12A, ILK, INS, JUND, KDM2B, KRT6B, LDLRAP1, LYST, MCOLN1, MDGA2, MTMR9, MYBPH, MYOG, NDFIP1, NET1, NLGN1, NOG, NPPA, NPY5R, OR5H6, OVOL2, PABPN1, PAK1, PARVA, PDCD10, PHAX, PHETA1, PNPLA2, POLR1G, PPP6C, PRELID2, PSMB10, RABGEF1, RAC2, RAP1A, RARA, RERE, RNF31, RPA2, RPL19, SEPTIN7, SLC8A2, SLC9A5, SMARCA4, SSTR4, STK3, SULT1A3, TOMM40L, TRH, TTLL1, UGT1A7, UGT3A2, USP48, VAPA, ZC3HAV1

Column: NIHMS1554664-supplement-Sup_DataSet_5.xlsx-GO_MS-Unnamed_71
Caption: top of the list by performing an incremental enrichment analysis (Methods, see Supplementary Data 4–**5**)  Supplementary Data 5 Gene ontologies of brain disorder risk genes based on cMAGMA
Genes (89): ABI2, ADCYAP1, ADCYAP1R1, AKR1C3, ALDH1A1, ALOX5AP, ARF1, ATP23, BMPR2, BPHL, CAMK4, CARMIL2, CASC3, CDH13, CDK5R1, CIT, CMTM6, CRYM, CYCS, CYP3A7, DENND4A, DUSP1, EPHA2, EZR, FSHR, G3BP2, GHRL, GNAI2, GRHL1, GRIN2B, HK2, HMGN3, HOXA7, HYAL1, IL15, INO80, INSR, INTS8, IQGAP1, IQSEC3, KATNAL1, KCNE3, KCNK1, KRT5, LHB, LIF, MIP, MRPL14, MYBPC3, NELFA, NIN, NOD2, NOX4, OR5H1, P2RY1, PKD2, PLK1, PLOD2, PNN, PPP2CB, PRKAA1, PRKCB, PRL, PRNP, PSMB11, RAB21, RAD50, RARA, RFFL, RPS6KA5, SDHAF3, SERINC5, SLIT3, STAT1, STK11, SUPT16H, TBX15, TMEM14A, TMEM259, TNP1, TRIAP1, TRPM4, TTBK2, USP4, VSNL1, WEE1, YKT6, ZEB2, ZNF541

Column: NIHMS1554664-supplement-Sup_DataSet_5.xlsx-GO_MS-Unnamed_72
Caption: top of the list by performing an incremental enrichment analysis (Methods, see Supplementary Data 4–**5**)  Supplementary Data 5 Gene ontologies of brain disorder risk genes based on cMAGMA
Genes (84): ABCG2, ACOX1, ADRA1D, AMH, ASS1, AVIL, AXL, CAV3, CBLB, CCN2, CDK5R2, CEBPZ, CHMP4A, CHRNA2, CREB1, CSTF1, CYP1B1, CYP2B6, CYP7B1, DDAH1, DDX5, DPEP3, DPYSL2, DUSP4, EGR2, EIF4H, FOXA1, GALR1, GDF7, GNG3, GRIN1, HCN4, HSD17B4, IGF2R, IQSEC1, IRX5, JPH3, KRT16, LDLR, LEP, LGALS9, LIMS1, LRP4, MRPS23, MSH6, MYO1G, NAALADL1, NKX6-1, OR5K2, PHF21A, PHGDH, PKN1, POLR2D, PPP1R15A, PPP1R37, PRKCE, PRRT2, PSMB4, PSTPIP1, PTPRC, RB1, RELA, RHOB, ROBO2, RTN4, SFTPD, SGK2, SH3GLB1, SLC16A9, SLC25A44, SLC6A2, SLC8A3, SMO, SNAPC3, SYT12, TCEA1, TERT, TF, TLL2, TRIP4, TUBA1A, WAC, WNT5A, ZFP36L1

Column: NIHMS1554664-supplement-Sup_DataSet_5.xlsx-GO_MS-Unnamed_73
Caption: top of the list by performing an incremental enrichment analysis (Methods, see Supplementary Data 4–**5**)  Supplementary Data 5 Gene ontologies of brain disorder risk genes based on cMAGMA
Genes (86): ABR, ACSL6, ADCY5, APOE, APP, ARHGAP26, ATF2, ATP5F1D, ATR, AURKA, B4GALT2, BACH1, BHLHE41, C2CD3, CCT4, CCT7, CDK5RAP2, CHMP1B, CHRNA7, CKS1B, CSNK2A1, CYGB, CYP2C9, CYP2F1, DMPK, ECEL1, EFNA3, ELL3, ETV2, FOLR2, FOXO3, GNA13, GRIN1, GTF2A1, GTF2F2, GTF3C3, HMGCS2, HSP90AB1, INHBC, INPP5K, JAK1, KRT14, LIMS1, MIS18BP1, MPP4, MRPS11, MRPS18A, MTMR6, NACA, NANOS2, NFKBIB, NINL, NLRC5, NPR1, ONECUT2, OPA1, OR5K1, PAFAH1B3, PDLIM1, PIKFYVE, PPP3CC, PRPF6, RAB11A, RAP2A, RELA, RFFL, ROBO1, ROR2, RPL24, RPL34, SEMA4C, SLC24A2, SLC8A1, SLIT2, SMCR8, SNCA, SSPN, SWAP70, TBX20, TGFB2, THAP4, TTC5, UBN1, UCN, VILL, VPS54

Column: NIHMS1554664-supplement-Sup_DataSet_5.xlsx-GO_MS-Unnamed_74
Caption: top of the list by performing an incremental enrichment analysis (Methods, see Supplementary Data 4–**5**)  Supplementary Data 5 Gene ontologies of brain disorder risk genes based on cMAGMA
Genes (86): AAK1, ACTL7A, ACTN4, ACTR3, ADAR, AIMP1, ALK, ARRB2, ATG13, BAIAP2, BATF3, CD14, CHMP7, CPLANE1, CPO, CRNKL1, CTNNA3, CTR9, CYC1, CYP2A13, CYP2C8, CYP2J2, DNM2, ELOF1, EPHA2, EPHX2, ERBB4, FGF19, FLRT3, FSHR, GRM5, HAS2, HSD3B1, HSPA8, IL2RA, ILK, ITGB5, ITGB8, JAK2, KCNH5, LAMA5, LCP1, LVRN, MC5R, MMP14, MRPL41, MSH2, MXI1, MYLK2, MYO7A, NDUFB7, NET1, NPM1, NPPA, NPTN, NR5A1, OR5H15, PFN1, PIN1, PRDM14, PRRX1, PTK2B, RAD23B, RELB, RFC3, RP1, RPS6, SFRP2, SIRT1, SLC6A5, SNAP29, SNAPC4, SPTA1, STK11, SUMO2, TCTN2, TGFB3, TIAM2, TLL2, TPX2, TUBB1, TYMS, VDAC2, VRK3, WDR35, ZAP70

Column: NIHMS1554664-supplement-Sup_DataSet_5.xlsx-GO_MS-Unnamed_75
Caption: top of the list by performing an incremental enrichment analysis (Methods, see Supplementary Data 4–**5**)  Supplementary Data 5 Gene ontologies of brain disorder risk genes based on cMAGMA
Genes (84): ADRA1A, AGRN, ALK, ANO6, ARID3A, ARPC1B, ATP6V0D2, BAIAP2, CACNA1A, CALCB, CCNE2, CHD1L, CNTN4, CPN2, CYP11B2, CYP4A22, DAGLA, DBNL, DCPS, DHX35, DNAJB6, ELOA2, FGG, GEM, GNAI1, GOT1, GPR3, GPR68, GRIN1, GSC, H2AC25, HDAC1, HSD3B2, HSP90AB1, IL6, INSR, IRS2, ITPKA, KMT2A, LDHA, LRFN3, LRRC59, MAVS, MFSD2A, MMP11, MOAP1, MRPS16, MSTN, MYH6, NCOA2, NDRG1, NLGN1, OR5H14, PAK5, PCSK5, POLR2K, PPP1R13L, PPP6R1, PSMD8, PTPN1, RAB13, RBPMS2, RGS20, RPAP2, RPS5, RSPO3, SCN5A, SET, SIGLEC11, SIK1, SLC24A4, SLC30A8, SLC6A1, SMARCA2, SNAI1, SNPH, SUMO1, TAF12, TIMM13, TSPAN15, USF1, WRAP73, YWHAG, ZNF143

Column: NIHMS1554664-supplement-Sup_DataSet_5.xlsx-GO_MS-Unnamed_76
Caption: top of the list by performing an incremental enrichment analysis (Methods, see Supplementary Data 4–**5**)  Supplementary Data 5 Gene ontologies of brain disorder risk genes based on cMAGMA
Genes (81): ADCY10, ADCY3, AFP, ANXA1, ARL2, BCAS3, BCR, BORCS5, C9orf72, CCND2, CDC34, CDH5, CDK1, CDK5R1, CECR2, CYP8B1, DDX6, DGKI, DOCK1, EIF2B2, EPHX2, ERFE, ERMN, FABP4, FAT1, FGA, GALR2, GCN1, GFAP, GFRA3, GPER1, HAX1, HELLS, HTT, KDM6B, KIF3B, LFNG, MALT1, MAP3K11, MRPL54, NLRP12, NLRP3, NPHS2, NRP1, OR14A2, P2RX4, PARK7, PFKFB2, PHF13, PINK1, PLPP3, POLR2C, POLR2G, POLRMT, PPFIA3, PRR12, RAB11FIP4, RBPJL, RIOK3, RPL34, RSPO2, RUVBL2, RXFP1, SCGB1A1, SERPINF2, SFPQ, SLC12A6, SMAD9, SMTN, SOX5, SPATA19, SPTAN1, STMN2, SUPT4H1, SYT9, TLE5, TLR4, URI1, USP8, WASHC2A, YBEY

Column: NIHMS1554664-supplement-Sup_DataSet_5.xlsx-GO_MS-Unnamed_77
Caption: top of the list by performing an incremental enrichment analysis (Methods, see Supplementary Data 4–**5**)  Supplementary Data 5 Gene ontologies of brain disorder risk genes based on cMAGMA
Genes (83): ACER2, ADIPOQ, ADM, ADRA2C, ANKRD7, APAF1, BCL2L1, BIN1, BTBD18, C1QTNF4, C2CD2L, CDC20, CDC42BPA, CENPL, CHCHD10, CIB2, CSAD, CYP2R1, DCUN1D3, DIAPH1, EMB, ESRP2, FGB, FGF3, FKBP1B, GNGT2, GRIN2A, HPS4, HSPA8, IAPP, IFNA21, IQCB1, KCNA10, KCNH1, LGMN, MAPRE1, MARCHF2, MED26, MEF2D, MFF, MRPL1, MRPL30, NASP, NCALD, NCAM1, NFYB, NT5C, OR5M10, P3H1, PAPPA, PARK7, PDE4B, PEAK1, PEX13, PEX14, PGR, PNPLA8, PPP3CA, PRDM15, PRKCG, PUM1, PXN, RAB10, RAB8B, RANBP1, RASGRP3, RFLNB, RPS13, SF1, SMARCB1, SMCR8, SOX4, STC1, STK24, SVIP, SYNJ1, TGFB1, TIAL1, TIPE2, TUBA3C, UBE2B, VPS4A, VPS51

Column: NIHMS1554664-supplement-Sup_DataSet_5.xlsx-GO_MS-Unnamed_78
Caption: top of the list by performing an incremental enrichment analysis (Methods, see Supplementary Data 4–**5**)  Supplementary Data 5 Gene ontologies of brain disorder risk genes based on cMAGMA
Genes (81): ADPRHL1, AGBL4, AKAP9, ALKBH1, AMFR, ARPC5L, ATP1B1, CD27, CD59, CEP83, CHRNA7, CNTN2, CNTN5, CPT1C, CYP4F2, DCST1, DLGAP5, DRD1, DSCAM, DYNLT1, EHD1, FDX1, FMOD, GGA1, GLI3, GPAM, HCRTR1, HNRNPL, INPP5K, IRF1, KCNH5, KLHL22, KRT6A, LYN, MAGOHB, MAP1LC3A, MAPK1, MAPK3, MBD2, MME, MRPL40, MYH10, MYO10, NABP1, NEFM, NEK2, NLGN2, OPRD1, OR5M1, PAK1, PEBP1, PENK, PLA2G1B, PLAA, PLEKHG4, PTH, PTPRS, RB1, RELA, S100B, SCN10A, SETD7, SH3BP1, STAT3, SYT12, TAF12, TBX2, TH, TNK1, TOMM22, TRAT1, TRIM32, TSPAN1, TUT7, ULK1, URI1, UVRAG, VIPAS39, WNT10A, XCL1, ZBTB17

Column: NIHMS1554664-supplement-Sup_DataSet_5.xlsx-GO_MS-Unnamed_79
Caption: top of the list by performing an incremental enrichment analysis (Methods, see Supplementary Data 4–**5**)  Supplementary Data 5 Gene ontologies of brain disorder risk genes based on cMAGMA
Genes (80): ADORA1, APOB, ARHGEF12, ASTL, ATP2A1, BARHL1, BCL10, CASP1, CCNK, CCR2, CD2, CEND1, CEP135, CHRM4, CHRNB2, CNOT2, CPNE3, CYP4Z1, DERL3, DLG5, DRD1, DUSP1, DYRK1B, EIF4G2, ELANE, ENY2, FABP1, FBXO45, FBXO7, GATA3, GIPC1, GNRH1, HIP1, HNF1A, IL12A, IQGAP1, IQGAP2, KCNH1, KLC3, LYPD1, MC2R, MC5R, METTL21C, MICALL1, MRPL21, MYO7A, MYOG, MYRIP, NAA60, NET1, NFKBIE, NSL1, OR5M11, PARP4, PHKB, PLPPR2, PMCH, POLR2L, PWP1, RTCB, S100B, SGPP1, SIX4, SNRNP70, SPART, SSRP1, STARD5, STX12, TAF7, TFAP2E, THY1, TLR2, TLR6, TRIOBP, UBB, VTI1A, WASF3, YES1, YTHDF2, ZFP36L2
